Paper: PMC9599365
Source: Rummagene, which extracts columns of genes from supplementary tables. Genes are given as human symbols even where the study used another organism, and not in the table's order.

Column: cancers-14-04973.nxml--Gene
Caption: (Dynactin-1), ASPSCR1 (Tether For SLC2A4, UBX Domain Containing), and HEXIM1 (Hexamethylene Bisacetamide Inducible 1) (**Table 2**)  12 genes associated with recurrence-free survival with non-zero penalized coefficient (CLGN, C1QTNF3, ADORA3, ARHGAP8, DCTN1, ASPSCR1, CHRFAM7A, ZNF223, PDE6G, CXCL3, HEXIM1, HLA-DRB)CLGNC1QTNF3ADORA3ARHGAP8DCTN1ASPSCR1CHRFAM7AZNF223PDE6GCXCL3HEXIM1HLA-DRB
Genes (11): ADORA3 ARHGAP8 ASPSCR1 C1QTNF3 CHRFAM7A CLGN CXCL3 DCTN1 HEXIM1 PDE6G ZNF223
